Paper: PMC3394790
Gene lists read by software from the paper's tables and supplementary files (Rummagene). Names were converted to human gene symbols, whatever the organism studied; row order is not kept.

Column: pone.0040294.s001.xls-gwasProblems-genes
Caption: of instances where the microarray probe assumed a biallelic context but is instead polyallelic (**Table S1**)  A list of each of the GWAS studies from the UCSC database where we have identified a shortcoming with the probe underlying the published hit. For each probe, we list the type of deficiency that has been identified.(XLS)  Click here for additional data file
Genes (756): ABCA1, ABCG2, ABCG8, ABI2, ABO, ACADL, ACADM, ACP5, ACSM1, ACTN1, ADAM19, ADAMTS10, ADAMTS12, ADAMTS18, ADAMTS3, ADAMTS9, ADARB2, ADGRD1, ADGRL3, ADGRV1, ADH1C, ADH7, ADIPOQ, ADRA2A, AFAP1L2, AGBL1, AK9, AKT3, ALDH1A2, ALDH7A1, ALG10B, ALPL, ANAPC4, ANGPTL3, ANK1, ANK3, ANKFN1, ANKLE1, ANKRD30A, ANKRD55, ANKRD60, ANTXR2, APOB, ARAP1, ARAP2, ARHGAP10, ARHGAP24, ARHGEF3, ARID5B, ARL14, ARL6, ARPP21, ARSB, ASIP, ATG16L1, ATP2B1, ATP2B2, ATP2C2, ATP8B1, AXDND1, B3GALT4, B3GNT2, B4GALT6, BACH2, BAK1, BANK1, BARD1, BAZ1B, BBX, BCO1, BDNF, BICD1, BICDL1, BLK, BMP2, BMPR1B, BNC2, BOD1, BST1, BTBD9, BTN1A1, BTNL2, C10orf67, C1GALT1, C1QTNF6, C1QTNF7, C6orf15, CABLES1, CADM2, CADM3, CADPS2, CAMK4, CAMKK1, CAPN5, CASZ1, CATSPER4, CBLB, CCDC167, CCL21, CCND2, CCR4, CCR6, CD163, CD164, CD226, CD247, CD33, CD34, CD40, CD58, CD69, CDC42EP3, CDH1, CDH12, CDH13, CDH4, CDKAL1, CDKN1A, CDKN2B, CDSN, CEBPE, CELA2A, CELF4, CELSR2, CENPC, CENPW, CEP85L, CERS4, CERS6, CETP, CFH, CFI, CHD1L, CHI3L1, CHMP1B, CHMP5, CHRNA3, CITED2, CLDN14, CLEC16A, CLOCK, CLPTM1L, CLU, CLYBL, CMTM7, CNNM2, CNTN4, CNTN5, COG5, COG6, COL11A1, COL13A1, COL27A1, COL4A1, COL5A1, COL8A1, COLGALT2, CPAMD8, CPEB1, CPVL, CR1, CR1L, CRACR2A, CRHR1, CRIM1, CRP, CRYGC, CSF1, CSMD1, CSMD2, CSNK1G3, CST5, CTBP2, CTDSPL, CTLA4, CTNNA2, CTNNA3, CTNNB1, CUEDC1, CXCL12, CYP17A1, CYP20A1, CYP2B6, CYP2C18, CYP2C19, CYP2C9, CYP2R1, CYP4F2, CYRIB, DAAM2, DAB2IP, DCAF12, DENND2A, DGKQ, DIPK1A, DISC1, DLG2, DMAC2, DOCK7, DPH6, DPT, DSC3, DSG1, DYM, DYNC2I1, DYRK1A, EDEM2, EFEMP1, EFNA5, EGF, EHBP1, EHF, EIF2AK3, EIF3H, ELMO1, ELOVL5, ELOVL6, EMSY, ENG, EPHA4, ERAP1, ERBB3, ERC2, ERCC4, EREG, ESR1, ESRRG, EXT1, EYA1, FAM110B, FAM131C, FAM135B, FAM13A, FAM177B, FAM91A1, FARP1, FASTKD2, FAT4, FBXO40, FDFT1, FGF12, FGGY, FHIT, FOXL1, FOXP4, FRMD4B, FSTL5, FTO, FUT2, FUT8, FXR1, G6PC2, GAB2, GABBR1, GABRR1, GAK, GALNT2, GAR1, GATA2, GC, GCDH, GDAP1, GDF5, GGT1, GGTLC1, GHR, GHSR, GIT2, GJA1, GLG1, GLIS3, GNA12, GNG4, GNPDA2, GP1BA, GP6, GPC5, GPLD1, GRIK4, GRIN2B, GRIP2, GRM5, GRM7, GRM8, GSDMB, GTF2E2, H2BC11, HACE1, HAS3, HERC2, HFE, HHEX, HHIP, HIKESHI, HJURP, HLA-A, HLA-B, HLA-C, HLA-DPB1, HLA-DQA1, HLA-DQA2, HLA-DQB1, HLA-DRA, HLA-DRB1, HLA-F, HMGA1, HMGA2, HNF1A, HOMER1, HOXC13, HRG, HROB, HS3ST3A1, ICAM1, ICOSLG, IFNK, IFNL3, IGF1R, IGF2R, IGSF21, IHH, IKZF1, IKZF2, IKZF3, IKZF4, IL10, IL12B, IL12RB2, IL13, IL15, IL1RN, IL2, IL21R, IL23R, IL2RA, IL5, IL7R, ILRUN, IMMP2L, IMPA2, INS, IRF1, IRF4, IRF6, IRF8, IRS1, ISM1, ITGAE, ITGAM, JAK2, JAZF1, JMJD1C, JUN, KCNAB1, KCNB2, KCNC4, KCNE1, KCNE4, KCNH8, KCNIP1, KCNIP4, KCNJ11, KCNJ2, KCNQ1, KCTD15, KHDRBS2, KIAA0319, KIF1B, KIF21B, KIF26B, KIRREL3, KIT, KITLG, KLF14, L3MBTL3, L3MBTL4, LAMA2, LAMB1, LCAT, LCE3E, LCE5A, LCORL, LDLR, LEPR, LIN28B, LINGO1, LINGO2, LIPC, LIPG, LMO4, LMX1B, LOXL1, LPA, LPAR3, LPL, LPP, LRP5, LRRC18, LRRK2, LSP1, LYPLAL1, MACO1, MADD, MAF, MAL2, MAML2, MAN2A2, MAPT, MC1R, MC4R, MCM8, MCTP1, MDM4, MEF2C, MEPE, MET, MEX3B, MGAT1, MIA3, MINPP1, MLXIPL, MMP24, MMRN1, MOBP, MRAS, MROH8, MSI2, MSMB, MSRA, MSRB3, MST1, MTAP, MTARC2, MTCH2, MTHFR, MYC, MYH6, MYO18B, MYPN, MYRIP, NALCN, NALF1, NCALD, NCAPD3, NCKAP5, NCOA3, NECTIN2, NEGR1, NEK6, NEURL1, NFIA, NIN, NKAIN2, NKX2-3, NKX3-1, NNMT, NOD2, NOG, NOL4, NOS1AP, NOS2, NPC1, NPPC, NR1H3, NR3C2, NR5A2, NRG1, NRXN3, NT5C1A, NUBPL, NXPE2, NXPH1, OCA2, OPTN, OR10J1, OR2C3, OR2J3, OR5H2, ORMDL3, OSBPL10, OSBPL1A, OXER1, PALMD, PARD3B, PAWR, PBRM1, PCSK2, PCSK9, PDE10A, PDE2A, PDE3A, PDE4B, PDE7B, PDGFRA, PDLIM5, PDZK1, PDZRN4, PEAR1, PECR, PEX14, PGM1, PHACTR1, PHLDB1, PI16, PITX2, PKDCC, PKHD1, PKNOX1, PKP1, PLA2G7, PLAG1, PLCB1, PLCB3, PLCL1, PLEK, PLEKHA7, PLEKHF2, PLTP, PML, POU3F1, PPARD, PPARG, PPM1K, PPP2R5C, PRC1, PRDM5, PRF1, PRICKLE2, PRKAG2, PRKAR2B, PRKCQ, PRKG2, PRKN, PRMT7, PRNP, PROC, PROCR, PROX1, PSCA, PSRC1, PTBP2, PTCH1, PTER, PTGFRN, PTPN11, PTPN2, PTPN22, PTPRD, PTPRG, PTPRU, PXK, RAB40C, RAD50, RAD51B, RAP1GDS1, RARB, RASGRF1, RASGRP3, RBBP8, RBFOX1, RBM38, RBMS1, RBMS3, RBPJ, REEP5, RELN, RERE, RFTN1, RGS6, RHBDD1, RHPN2, RIMS1, RIPK2, RIT1, RNF144A, RNF207, RNF43, ROBO1, RYBP, RYR2, SALL1, SALL4, SASH1, SCFD2, SCG2, SCGN, SCMH1, SCN10A, SCN5A, SELPLG, SEMA5A, SEMA6A, SETD7, SGCD, SH2B1, SH3GL2, SHROOM3, SIRPA, SIX1, SLC15A4, SLC16A9, SLC17A3, SLC22A3, SLC22A5, SLC25A46, SLC26A3, SLC27A1, SLC2A2, SLC2A9, SLC30A8, SLC35F1, SLC39A11, SLC39A8, SLC44A4, SLC46A3, SLC4A7, SLC67A1, SLC6A1, SLC7A9, SLC9A9, SLCO3A1, SLCO6A1, SLIT2, SMAD7, SMOC2, SMOX, SNCA, SNRPN, SNTG1, SNX16, SOCS2, SOCS6, SORT1, SOST, SOX17, SP7, SPACA1, SPAG17, SPATS2L, SPIB, SPPL3, SPRY2, SPRY4, SPTBN1, SPTLC3, SQOR, SRR, ST6GAL1, ST6GALNAC3, STAP1, STARD13, STAT4, STBD1, STMN2, STOML3, STX17, SUMF1, SUPT3H, SV2B, SVIL, TAGAP, TAS1R2, TASOR, TBC1D30, TBC1D32, TBCE, TCF7L2, TET2, TF, TFAP2B, TFEB, TFR2, TGFBR2, TGFBR3, THRB, TINAG, TLL2, TMEFF2, TMEM18, TMEM38B, TMEM74B, TMTC2, TNFAIP3, TNFRSF11B, TNFRSF14, TNFRSF19, TNFRSF21, TNFSF15, TNIP1, TNNI3K, TNS1, TNXB, TOX, TP53INP1, TP63, TRAF3, TRAF3IP2, TRAFD1, TRHR, TRIB1, TRIM10, TRIM27, TSC1, TSHR, TSHZ2, TSN, TTC39B, TTLL7, TYK2, TYR, UBASH3A, UBE3C, UGT1A1, UGT1A9, UIMC1, ULBP1, UNC5C, UPP2, UQCC1, USP12, USP3, VAMP1, VEGFA, VPS37A, VTCN1, WDR12, WDR36, WDR7, WFS1, WLS, WNT4, WRN, WTAP, WWOX, YWHAZ, ZBTB38, ZFAND6, ZFAT, ZFHX3, ZIC1, ZMAT4, ZMIZ1, ZNF180, ZNF202, ZNF341, ZNF423, ZNF433, ZNF608, ZNF644, ZNF676, ZNF678, ZNF804A, ZNF831, ZNF93, ZP4, ZSCAN25
